Source: Rummagene, which extracts columns of genes from supplementary tables. Genes are given as human symbols even where the study used another organism, and not in the table's order.

Genes (2001): MRPS15 CRACDL ANKRD44 SLC6A15 UBP1 FOXO6 ARRB2 CAMK2B GAS1 CD40 ADGRG1 NFE2L1 CST9L KIF4B SIN3B WHRN CNBP AMN RRP12 PLPP1 SLC37A2 PLCH1 PPP4R1 KSR2 PADI4 PGAM1 MAPK13 TACC3 RFC2 OASL SUOX LRRC3C CACNB3 TRPV6 NFE2L3 FBXO15 PTAFR IL21R CORO2B BCAR1 TNFSF10 RHOU OLFML2A LSP1 HIVEP2 PCSK9 INHA SSPN ARHGEF33 LAMP1 ZFAND6 GPIHBP1 UACA DTX1 ZYG11A B3GALT4 EFS WDR24 SNN FDPS MROH6 OTOL1 TLCD5 TFAP4 KAT8 CAMK2G SETX KDM6B PIK3R4 LRRC20 TMC1 EDN2 NRCAM FOS VPS28 BNIP2 PTK7 SLC48A1 HBE1 BBOX1 GADD45G EBF3 UNC13D DEK LAMC2 SACK1C ADGRG7 CREB3L2 SEC11C CST9 TNFRSF25 ZFHX3 CHAC1 PRSS8 SLC18A1 YJU2 ATF7IP LENG1 ADRA2B OBSL1 DRAM1 INTS6 BIN2 ANKRD22 ERN1 SLC46A1 RALB PPP2R1B LBR ST3GAL2 BMF CDC14C EXOSC6 EGR1 TPBG TGFA MBD2 RNF144B TSC22D3 PYCR2 VPS18 MEPE CHST6 SEMA4B LIPH SDK2 SLC12A5 RSPH1 SULT1A2 GRTP1 TNFRSF18 WDR33 NAA20 ZNF513 PHF19 LRRC8E NUDT16L1 KCNJ6 NOTCH3 RASEF NRBP2 HES5 KIAA1958 FBXO46 SRF EIF2AK1 ZHX2 TNFRSF6B NR2F2 PRM1 CPPED1 TSPAN15 NOP53 EIF4G1 SOCS3 MICALL2 BIK MTRF1 GIPC2 DENND4A SLC9A8 SESN3 SLC2A3 RIN1 GGCT MTA2 NCCRP1 ABCF3 SH3BP4 PRRC2B LACTB TPM4 HDDC3 BICD2 CAMSAP1 WLS DNLZ SLC20A2 PGS1 P2RX6 ZNF335 KCNE1 EGR3 CYTH4 LUZP1 LPIN1 DPP9 NEDD9 SMIM29 NUDT8 CSF1 PIGU ZSWIM7 CNTRL TFCP2L1 PLA2G4F PI16 PPFIBP1 PRODH TAF1B C20orf173 SERPINB13 FOXL2 PAX7 SPTLC3 TASOR2 TMPRSS9 ADGRF1 OSBPL6 PTPRS MAP4K2 SEC61A2 IDH2 MARVELD3 FSCN1 STK3 UFSP1 SH2D3C NUP214 OLFM2 YIF1A EPS8L1 OPA3 OCLN CFB BCL7A SAMHD1 CDK2AP2 B3GAT3 RGS10 PNN DISP2 SELPLG RXFP4 CAMKK1 ZCCHC3 TMEM156 TCF20 GPR176 DENND3 POLL CTSZ UTP11 PRRC2A ACTG1 SLC27A4 BLVRA PODXL SRC PTPN14 DIO1 ATXN1 PSMA6 H3C1 NUDT18 KNDC1 PRP4K LMO1 MPRIP VANGL1 LRRC49 C10orf62 HNRNPF AP5Z1 TMEM134 PRDX1 BRD3 STRIP2 TRIM59 PRTFDC1 L3MBTL1 ANGPTL4 CSK TRIQK RAB3D GCM1 ZNF648 RNF181 NQO1 MLKL EPO ZDHHC4 SKIDA1 ATG4D P2RX4 TOR4A DDA1 SLC39A4 CCNL1 MXD4 NUS1 INPP5E GPRASP3 AIPL1 SDR9C7 CEL LTBP3 KRT7 XXYLT1 DYSF TXN2 AP1B1 IMPA2 ARHGEF12 AIMP2 ORM1 PHF23 KCND3 C11orf58 TBC1D1 MOCOS COX8A SMOX IL7R TRPC6 MIEF2 NGB EFCAB14 ZNF532 VAPB EMP2 NRSN2 SLITRK6 BAZ2A LRP1 SCPEP1 BEX3 SYCP2 KCNK10 TPPP3 FCGRT C20orf203 UBE2I KCNC1 TRAPPC3 CYC1 LCN12 OSBPL9 CYB5B BCL7B GCSH OGDH CRIP2 SPRED2 MEP1A HSPA12A TIPE1 LY6G6C CCM2 TALDO1 SDE2 PPP1R15A SOCS2 CCDC40 RPN1 PIK3R2 SYT7 SLC25A45 TCF3 TNFSF13 PPARGC1B BFSP1 CCL26 COL13A1 CMIP EXTL3 ZSCAN4 IBA57 WFIKKN1 CALML6 OS9 MYZAP NRP2 GPR142 DHRS12 SLC9A1 SEC16A FAH PDGFB CRELD2 CST6 SLC5A10 PTMA PTPN22 KLRG2 PTPRU ADNP PLAU FAM50B CNIH3 ARHGAP23 KDELR2 RPS6KA1 APOE TMEM141 MN1 EYA3 SLC25A4 CRIP1 DLX4 CLK3 ENGASE MAST4 MSMP MDM2 MYLIP STEAP3 PTDSS2 TANC2 CD28 AAK1 STK24 TOB1 FOXB1 CLDN7 JAK1 USE1 RAB36 CDK5RAP3 TBC1D2 PIP4P1 TNRC18 ACTL6A ZBTB4 CXXC5 ZNF12 KRT13 LCOR C17orf107 ARHGAP1 APBA1 AGPAT2 OR10H2 RTN4RL2 TRIM68 UBAC1 CTDSP2 MATCAP2 CRISPLD2 KCNK18 NOXA1 SSR3 HIF3A GCOM1 PNMA8B EFNA2 GPX2 GPR141 USP47 FMNL1 PRR5L SLC25A28 FASN MLLT10 PXDN PRNP LY6D CCDC117 MTCL2 BLNK SCEL UNC5A ATP6V0B CCND2 NRK LHFPL2 VDAC2 ISG20 CARM1 BSG TEKT5 ESRRG CLMB DGLUCY DNAJB12 SPNS2 HAS3 WNT3A SNX9 DLG1 SEC14L5 SARDH PTPRF DUSP1 EAPP SSH1 RAB5B GNA14 GATA5 BCAR3 GPR137 SHC4 DAB2IP ABCD4 TGIF2-RAB5IF SAR1B PTEN SPA17 GDPD4 PUM1 NAXD PSMB7 SLC27A2 TRPV4 EPB41 ACTR5 OSGIN1 EVA1B CASK POMGNT1 ANKRD65 COMTD1 PDK4 CPNE2 TNFSF9 CCDC33 DDX19B CSGALNACT2 STARD3NL ADAM8 FADS2 NXNL2 KCNN3 EFHD1 SNUPN TUBG2 IGF2BP2 GIT1 F2RL3 GDPD3 PLLP OSBPL3 RGS3 C6orf132 TTF1 SSTR5 SH3GLB2 ALDH3B1 SORBS3 HELZ2 LAP3 CNTNAP5 TRIM34 SCNN1B HFE TRIM62 DHX58 DHX35 SEMA6B UBE2J1 ASAP2 MISP RAB26 ADK DNAAF3 XTBD1 COPS7A WSCD2 RPP25 LCN2 CENPP PWWP2B PHACTR3 PRKCH DIPK1B COQ4 LOC102724652 CERCAM NAV2 BCL2A1 SLC13A4 GAS2 MACROH2A1 TEX44 MTSS2 TDRD15 SLC44A1 TMCC2 RALGPS1 UAP1L1 TYW5 CALB2 CLMN LIMK1 IGFBP4 MRPL23 HYI IL11 DBP ZNF668 CEBPE FUT2 SESN2 EIF2B2 PPL RYR3 MAD2L1BP ARHGAP15 NOX5 DERL2 PREX1 NLRP6 ZSWIM4 STK32C PER1 PIEZO1 VWA2 ARK2N GRB10 PRXL2A NFIX WDR38 PLXNA2 ELF3 CHST5 HS3ST6 GINS1 ACP7 ZNF629 PRSS27 ACKR3 ZNF212 MRAP2 ECE1 SLC45A4 MFN2 LMX1B CDK17 NEK6 RBP1 LHFPL7 CALHM3 ELK3 CSPG4 TFDP2 BCAS4 PGF ALOX12B CEMP1 CIITA OPRK1 LEFTY1 BLTP3A ARTN SLC25A25 ODAD1 SHLD1 ACOT6 PPP1R15B PROM2 KIF3C COL8A1 MANBAL FGR FHOD1 ECHDC3 WNT9A IL1RN ACAP3 SLC44A2 GLI1 RPLP1 ALOX15B RUVBL2 LOXL1 PIM3 SMNDC1 KRT78 SGSM2 YIPF2 SYPL1 FHOD3 LDLRAD1 PRR14 ZDHHC7 SET WASF2 R3HDM4 GARNL3 SPOCD1 SERPINF1 CLASRP INSIG1 TNS4 INAFM1 SYT5 SLFN11 TET3 ROGDI STOML1 ECT2 THBS2 PHKG2 LRFN4 TUNAR DDR1 LDHAL6B SLC28A1 CPN1 RAB4A TRIM32 UGCG ZNF770 ARPP19 PDZD8 NOL4L TBX6 PLXNA1 MLPH WBP2NL BOK ZDHHC5 CCDC88B MMAB TTC16 AQP7 RPL3L MAPKAP1 ZNF266 IL4R PC RNF39 BARX2 PLPP7 FGF9 TGFBR2 CHST12 CBLN4 PAK1 NRXN2 PAMR1 BMAL1 CAP1 COL22A1 ERBIN ANKRD2 LY6G6D C7orf25 UBE2T FAT2 PTPRH HOPX TNFRSF21 KIAA2013 ABHD17A GTF2I MAP3K4 GRB7 KYAT1 RPS6KB2 EIF4H RAD51AP2 POLD4 HCK RAC1 SH3GL1 RILPL2 CTSD ADIRF IGSF9 RTP1 GPR85 STRA8 CCDC124 CATSPERG PKD1L2 ALDH3A1 ANXA4 TMEM106B SCRIB STAT5A PANX1 NTSR1 DCUN1D5 SNCG BAIAP2L2 ARHGAP42 PRDM11 JPH2 UBR1 TMEM79 SIL1 EXOC6B CHD7 ASB7 FRMD3 ZPLD1 GGT1 NR1D2 CUEDC1 MYO16 TOR1A AAR2 ZMYND8 GJA5 COMT SLC39A14 SNX27 CSNK2A1 KCP P2RX7 NMNAT2 ATF1 PLA2G4D MZF1 CETP PFDN4 RILPL1 CRNN SIGIRR CDC42EP1 CLU FFAR4 NR2F6 SNAI1 TANGO6 DISP3 PDP2 CTDSP1 RBM19 PLAC9 THBS1 GDA CRCP HERPUD1 CTCF RTN4 LIPG C9orf85 MPV17 EEIG1 TEX9 CLDND1 EFNB3 IRF1 NGEF DYNLRB1 FBRSL1 KLK9 GOLT1A NCOR2 ERRFI1 EPHA2 PRDX5 RASA3 PIF1 NECTIN4 INPP5B FRMD4A SUSD1 ZER1 SLC22A11 KLK15 BAIAP2L1 CAPN8 RAB10 NR4A3 PNRC1 CA11 SYNDIG1 CFLAR SUDS3 LRRC56 LEP ARFGAP3 GPR6 TMEM200B SBF1 MYO1G CARTPT TNFAIP2 ZNF467 KLF13 CELF5 LMAN1 TRAF1 WDFY3 PON1 KRT80 MTNR1B NYAP2 GPCPD1 ONECUT3 CLEC18B RABEP2 CDC42BPG CRTAM GPSM2 NFAM1 CD59 ANXA1 MUSK HES1 RAMP1 ARL4C POLI IL24 LRRC75A PTGES FA2H STX5 CD9 RHBDF1 COX4I2 KDM2A TUFM PLPPR2 H2AC4 EMP3 RPTN TMEM61 GPRC5C SSBP2 ADCK2 WWOX NOS1 SLC12A8 CDH1 ADA LTBP2 LSM4 DYRK1A ALOX12 ABO CREB3L1 SOX15 PRUNE2 UBE2H MEOX1 TGFBR3 ARHGAP30 SLC9A5 ACSS2 KPNA7 TFRC TMEM242 SCHIP1 COBL BAHD1 B4GALNT4 MPPED1 NRG1 EXT1 TTBK2 ARRDC1 BBC3 EHF SNTB2 TNS3 RCOR1 MFSD11 DSCAM NMRK1 PMS2 YPEL3 ZNF628 CHP2 ZKSCAN2 LRRC74B RNF208 PDK2 SCP2 PDCD6IP CDS2 CCL22 ARHGAP22 NUDT21 ZNF592 MMP19 PARD3 CACFD1 CYSTM1 ARRDC4 TGM6 PERP MRPS24 PNLDC1 MRPS23 IFT38 SHANK2 ASCC2 CASP2 DNAH11 POU3F4 ZBTB7B PDE4DIP HNMT ATP9A SCAMP2 VDR ASIC1 SPTBN2 A4GALT YWHAG ZNF385A RAB35 ZBTB7C ARF1 KCNQ2 NAPRT MGLL PHF11 TREX2 ATP6V1G1 SPMIP3 KLF9 ATP5MC2 RPS6KA4 NAT10 LLGL2 ABHD17B UMPS RAPGEF1 PRR36 ANAPC2 GPC1 TSN TCF25 FURIN GRAMD2A PCYOX1 BCL2L14 TRNP1 LMTK3 ZBTB43 MRPL15 GSAP INPP4B RRBP1 MFGE8 NUDCD3 CDH26 DYNLL1 SETBP1 FGGY ATG16L2 ZNF688 MYBPC3 HPCAL1 FOXQ1 TUFT1 NCS1 ERBB3 KDM8 DNMT3B LY6E LDLRAP1 GEM ZNF487 SNX33 TXNDC11 PBX1 SCAF1 LMTK2 SREBF1 FAM78A SPATA13 RNF32 RNF215 MPP7 BLCAP CIB3 SLAMF7 FSTL3 PLEKHM2 ULK3 CARNS1 TRAF7 NEDD4L ABCB11 CYP11A1 TLE6 BMP7 SACK1D WSCD1 TNFAIP8 VAMP2 VCL SCN4B VWC2 SLC35F3 BANP PEDS1 LYPLAL1 ULBP3 ETV6 PREP CTBP2 LRRC4 CLDN20 SCARF1 PRKCE MAMDC2 SLC67A1 AQP3 CAPN1 ACOXL CHST15 MAP2K2 TP53INP1 MAPK8IP3 ARHGAP12 CARD19 NUBPL MCAT CADM4 ST6GALNAC2 C1QTNF1 NBPF3 PLEKHG3 ZNF618 ACBD3 AMDHD2 ARID3B C20orf204 ADRA1D HPDL S100A4 PACSIN3 SWI5 CX3CL1 TBCE USP31 SHC3 FGD3 LPAR2 COG3 RPAP1 HSF2BP MAGEC2 PSMG3 CACNB4 CFAP45 STRAP TRIM56 MAPK11 TRMT9B CHRNE CYP4F3 DTL NFIC SIGLEC15 BICRA TRIM8 HSPG2 INTS3 CLCC1 UPK1B GTF2IRD1 MRPS22 CC2D1B FBXO39 LPAR6 P2RY1 FAM124B SLC22A2 DCAF15 SLC23A2 SGPL1 SAP30BP GRID1 CATSPER1 ERLN ATP13A5 PHLDB2 TFAP2C DNAI7 SDK1 ARFGEF2 SGSM3 ACTB TAC4 ARID5A WSB1 EDIL3 METTL27 HOXA4 ABHD16B SLC2A4 ICAM4 MSRB1 CCDC3 PLEKHG6 PGAP4 HOMER3 NIPSNAP3B MIMS2 CELSR1 NADK NPLOC4 BCL9L CYB5D2 LAPTM5 PRAG1 ACOT11 PRR15 SACK1A ADAP1 TRPM4 GRHL3 OAS2 CLINT1 PXMP2 NPC2 NPHP1 CAVIN4 ZNF844 NR4A1 ARMC5 RBCK1 FGFR3 TTC28 ZNF341 ALPK2 DAD1 SULF2 ZG16 RPL39L P2RY2 IER5L CDC42 COL4A1 RAB3B CTNNAL1 CBR1 MPG PHF20 ARHGEF19 STXBP2 BZW2 AKNA ANAPC16 CLDN19 ARK2C METTL17 CRTC3 MAP1LC3A ADORA2B SERPINB1 OBP2B CD37 DAG1 TUBB3 BBLN FOSB TGM3 PIK3R3 EPS15L1 AOPEP ADAD2 PHLDA2 ANXA9 AJUBA SERPINA6 FKBP8 ADRM1 KCNH2 TNIP2 CHD6 LITAF DLG5 KCNMA1 CASTOR1 GSDME CSTPP1 RNH1 CRYBG2 GML PATL2 CDA PHPT1 LRTM1 NPW MSLN MRPS10 SNAP47 CD36 AOX1 RALGDS UBB COL9A3 YBX2 SLTM ABCC1 SPMIP4 FOXH1 VOPP1 HK2 SPRYD7 GSN PRSS16 KLF10 ZNF48 CBS LHPP CERS5 FASTK RCSD1 MYO5A IL23A IFT74 SLC2A4RG POU3F1 SYS1 DVL1 PDLIM1 MARK3 PADI6 GSDMC TMEM109 TMEM230 TMEM229B NRARP CEP170B SSH3 MKNK2 TRIM29 ABCG2 CLIP2 ZNF362 MARK2 MAJIN RXRA B3GNT5 ABCG1 DIO2 MEF2A DST MEGF9 SIX5 TAX1BP3 ASPHD1 GALNT2 ZNF419 FAM241B ABTB3 MAGEF1 ABLIM1 ITCH FLT3LG HMOX2 MMP9 PAXX CORO1A MLH3 LTBP4 HRH1 C8orf58 HBEGF BDH1 SBNO2 EPHB4 ERCC4 ARSA RGCC HAAO CLDN23 CYP26B1 COL8A2 IGSF8 PPIB RAPH1 CST3 ZNF579 TGM2 STK40 MRPL49 FBXL12 PNPLA2 NOL11 UBE2G1 VIPR1 FOXK1 CLIC3 KCNK5 EPB41L1 NRXN3 FAR2 NSMF RAET1E ANKRD30A PFN1 HSD3B7 AHCY NAIF1 KAT14 CDKL1 SVIL PAK6 SLC30A6 SIRPB2 CDH5 RAB11FIP4 MYL10 SLC10A2 SLCO2A1 PPP1R26 CCR7 PPIF PDGFA FPGS ANKS6 MREG BBS10 TP53INP2 SLC41A3 ZNF200 TMEM64 MYH14 PER2 SLC2A8 PEX10 FBXO27 PPP2R5B NCK2 CAPG SRSF4 INPP5A TM7SF2 TLR4 TENT4B PEX5L ACTN1 YWHAZ DNASE1L1 NIBAN1 CROCC UQCR10 CALM1 GBA1 GUK1 COL11A2 CRPPA USH1G SRMS ZNF710 ACTL7B IRF6 APLP2 PIK3C2B ZFYVE28 PTTG1 PLK1 SYN3 NPY4R TMED4 ZNF367 EPAS1 PTGS1 AQP9 TUT1 ZSCAN26 SLC47A2 MPV17L2 PRF1 DYNC2I2 C10orf105 TOE1 SPO11 CIZ1 MEF2D SIAE CA14 BRD4 RAB11FIP3 CALML5 EHD2 LONRF1 NPSR1 BCAT2 RBL1 DDC UBE3C MMS19 GSE1 RAD23B TOX2 CARD10 PLEKHH3 VASN AUH ZNF593 MAPKBP1 ABCA1 PROCR MVB12B NSG2 IPCEF1 PLPP4 SYNC ZMIZ2 SMAD7 AHNAK RHOD CHLSN MOB3C UBR5 SMIM5 CEACAM19 MINK1 DUSP22 ABCC3 NUP58 MYOF AKR1B15 SBK1 MYO18B MMP15 CDC42EP4 LAMA3 SMUG1 FIBCD1 GOLGA7B ZNF511 MARVELD1 ERBB2 S1PR4 GTSF1L EPB41L4B GBE1 UMODL1 RCAN1 SS18L1 ROBO4 P2RY14 GSK3B LMX1A TNK2 STX1B BHMT PLB1 CYSRT1 ZNF606 ZNF692 CD3E CPT1A TNNT2 MANSC4 ATF3 PTK6 NARS1 SLC49A4 ULK1 INPP4A ECPAS VAV2 STK35 TCF4 OSBPL2 TOR2A CLEC16A TPRN IPPK SCNN1A NPTN OTUB1 CLCN6 MLST8 PPP2R2A PPP2CA SMYD2 RNF24 LLGL1 ANGPT4 RBM4B RRAD RGL3 C8G MEAK7 USF3 SP1 NECTIN1 CDH18 NUMA1 MED29 PCSK5 PHLDA1 SERINC2 BMP2 IER2 DLGAP4 TNFRSF14 ABCA13 RACGAP1 SLC22A23 TMC6 GALNT17 CDK5RAP2 PALMD ARID3A FDFT1 TTLL4 FREM2 MRGBP MED27 ESRP2 HEPHL1 RIMKLB GPR156 MED14 ZMIZ1 STEAP1B PARD6B ASPSCR1 SAPCD2 ANKRD29 FETUB RBM38 PIP5KL1 PDE1C RPL37A LAMA5 PARP14 ORAI3 DENND2A ANGPTL2 C5orf63 STMN1 GCK CHST3 ALKBH5 NCOA3 CFAP54 ALDH3B2 RAB1B FCRLB ASS1 HDAC7 FEM1B SLC16A5 GADD45A SOX5 STOM ADAR SERINC3 IER5 CERS4 TMEM38B PHF3 TSPAN14 IQANK1 CYP27C1 SLC4A11 KICS2 RHOV PKIG CBX4 ENSA TRIM44 FAM174C GP1BA H1-4 YWHAQ NIBAN2 KAZALD1 DAPK2 KGD4 PCNT ZNF185 FREY1 ASCL2 STING1 TSKU FUZ KCNC4 MDFI ZNF251 UBE2G2 IL6R KIF16B PSD2 TMC4 MFSD2A FAM216B DUSP5 RPL26L1 AMFR CREB3L3 ZDHHC1 DGKZ ZNF414 RAI1 IL40 PARL MYL9 ACTN4 ENTREP1 PKNOX1 SYVN1 CMTM4 DMBX1 MINDY4 SYK KCNB1 NR1D1 KCTD20 MNS1 ADIPOR1 ARL2BP PLPP2 WNT7A LRRC43 TACR2 CFAP144 PSTPIP1 RELB SLC4A9 KCNK17 CMAS CORO6 ZNF316 CHSY1 RAB7A IRF2BPL CCDC57 CST7 C17orf100 RAB14 TTC39C NPDC1 TIMP3 TLL2 AQP1 ATP8A2 FKBP2 RUNX1 LZTS2 IPO5 FAM229A ZNF768 ERGIC3 CCL17 IDNK TMC7 FRMPD2 BTG2 COPG1 MAP2K3 TMPRSS4 S1PR5 SPC24 RSPH14 ACAD9 TIA1 HAS1 DEGS2 DAPK3 ACSL5 PRKCI YTHDF1 STMN3 PFDN1 ANO3 TMEM259 PCDH1 FMN1 PHLDB1 CTNNBIP1 DDX10 SSH2 ACACB HK1 SCYL1 KLF4 KCNG1 DDIT4 CDK9 CLDN4 PHF2 ARHGEF10L SMARCB1 WWC1 RFC3 RASSF2 CCNDBP1 PDHA1 NR6A1 SH2D6 RHBDL1 FNBP4 IRAK2 CLSTN1 GNAQ ABCB9 GINS3 PPFIBP2 MPZL2 HAGHL YKT6 ANO5 CACNA1I SNAI3 FOXK2 ZMYM2 SDC1 PHF12 PRICKLE4 OTOP3 HIVEP1 SLC28A3 IGF2BP3 CTSV IL12RB2 ZNF438 DYNC2I1 ALDH1A3 RFX2 AMER3 PSD NHSL3 NDST1 VAC14 APH1B ABTB1 CLCF1 PPP1R3D TECPR1 MRPL41 RPS21 CCDC126 TAC3 LDHA NAGLU SH3TC2 PAXIP1 AMOTL2 MPND QSOX1 GNA12 GCNT1 SEMA3F IP6K3 TCEA2 TRIB3 SYNPO ARAP3 CRABP2 RBBP8NL GLTP TJP2 PAPOLG ETFA ATP12A ANP32B SH3PXD2A PICALM PLCG1 TMEM250 ST8SIA2 PBX4 PLP2 VPS51 EIF4B BORCS6 NFATC2IP MGAT5B MTERF4 JMJD7 RAB17 JUP B3GALNT2 IYD CHMP7 RNF217 PTPN3 TREH EPC2 CPNE8 C15orf62 KCTD10 CCDC102A ZFPM1 PACSIN2 AXIN1 UCKL1 PDIA6 RFK NSFL1C HS6ST1 HSCB NSMCE1 EIF3A OSBPL11 SLC29A3 PTPN1 ETF1 DAGLA B3GNT3 ANXA2 SERPINB12 NHLH2 OAZ2 LRRC1 FUT7 RETREG3 RAB11A PLEC PLXNC1 NEK8 TMEM184A RB1CC1 CARD11 FAM110A MYBL2 DRD1 PLEKHG4 SPPL2A TUBB4B SRP9 PRSS38 BAP1 LY9 CHST9 SEC63 INTS1 CHRNB1 EVPLL NIPSNAP2 CITED4 FAM151A AMPD3 LDHD CA12 LENG9 UQCRFS1 LOC730098 VPS37B PSAT1 NAA35 MNT FTH1 SHF COL9A2 POLR1D MGRN1 SYTL2 TNRC6B ZMYM5 CRB3 FZD5 VASP NTMT1 PDLIM7 STPG4 SOX7 ARHGEF4 MDK SLC4A8 NSUN6 RNF223 SPATC1 WEE1 ARHGEF16 GKN2 CBLN1 TBC1D8 SACK1G ABHD17C PEBP1 SLC35F6 NME9 PAN2 KIF9 TACC2 PNRC2 SLC6A2 PTPN6 CORO2A FAAP20 QNG1 GPER1 TMEM265 RAB40C PLEKHA1 ARMH1 TNFRSF10B S100A6 UBALD1 TXN SVOPL EXD3 UBE2E1 ASAP1 CDC42BPB NETO2 KRT8 PALM2AKAP2 FIGNL2 HAP1 PGLS CCSER2 TUBA4B SEC61A1 TRUB2 ADAMTS17 KISS1 SERPINE1 NOXO1 MYCBPAP CHRNA7 RAP1GAP
Column: supp_gad.306241.117_Supplemental_306241_TableS5.xlsx-H3K27ac_R2_Genes-Gene
Caption: Supplemental Material

Genes (2496): ATPAF1 COL4A1 CCL11 GMPR NR4A1 IDE C12orf75 ROR2 MNT ZCCHC24 NIPBL IL6R TUBB8 CEP112 BDKRB1 OTOS DUSP2 TNIP1 CLMP SLC8A3 CAPN13 SMIM35 EIF2AK3 FGFR2 FAM78B ARFGAP3 CFAP54 ATG16L1 ARHGAP8 SERPINE2 ESYT2 L3HYPDH PSPC1 RFFL TMCC1 ADCK1 HLA-G MAMDC2 MMGT1 YY1 ASAH2 NR2F2 BAG5 LPAR1 CYTH3 SH2D1B AMD1 PALMD CGN GDF15 REXO1 GGCT H2BC11 VWA2 SUMO1 PIGN RELCH RPH3A P2RY4 AUTS2 PDZK1 CCDC185 MAP4 PAWR MBP GCK TBC1D12 RACGAP1 VPS16 SMARCD1 HEXB ALDH1L2 PHF14 TAF4 SAMD12 XPO4 C6orf89 NFKB2 MROH2B GCNT4 ERG PHAF1 NAMPT IMP3 LAPTM4B SLX4 CNKSR2 RNF111 HPS5 SH3RF1 PBX4 MYL10 NUDT21 AMOTL1 ZPLD1 ROCK1 FLRT1 TSPAN13 GAS1 COMP HYCC1 CAPRIN2 CD83 LTBP2 MTSS2 LLPH TIPE3 PLGRKT SNX33 CSF2 NAV3 JARID2 USP3 TOMM7 AHCY GINS1 NEURL1 NDST1 RIMS2 ABTB2 CCDC196 AZIN1 SNN BMP2 NR6A1 RPS25 ANXA1 ACSL3 PMS2 CNBD2 LRCH1 FAM43A KCTD3 RREB1 TMC1 TTC19 CPD EIF4G1 ZNF524 COL1A2 RASSF10 NBPF12 SLC14A2 ATG13 TYW1 ARHGEF10L PRR15 PPP2R3A ERBIN SLC43A1 SEMA4C PTGS1 COG3 SERINC5 TMT1A CD58 TAS2R1 BCAR1 ZDHHC1 SULT1C4 SCAF11 LRRC42 STARD9 COL21A1 GSC ABLIM1 CLIC3 MYH3 ZBTB46 MICAL2 LCE5A SHB LRRC41 ZMYND11 ZNF608 TEX14 QSOX2 CNTRL CYP2D7 HES2 MAP2K2 SUPT6H ANKDD1B AKR1C2 POLR1D CDYL ATP8B1 CNOT2 BCAS4 PSKH2 VAV2 ARID1A GRB10 RBM39 DOP1B FRMD3 RNF122 MOK TMEM245 PLD2 TPM1 SLC13A3 TBX3 GAL3ST4 FAHD1 METTL22 CDC42EP1 SACK1F PLB1 ARL6IP1 AUH PDHB SIPA1L1 RASSF2 HECTD2 EDC4 AQP9 TMEM169 SLC12A7 KIF21A ZNF280D NEDD4L DHRS2 PLXNA2 OSGIN1 MAPK1 LRRC40 COPS6 DRD1 ATP9A RCOR1 CRABP2 PARP14 WWTR1 PXDC1 CABIN1 MNAT1 HTR7 ASIC2 ALOXE3 AGPAT2 SLFN5 ZNF254 MGST2 FBXW11 NAV2 FOXD1 ST6GALNAC1 KRT86 TULP4 RPL22L1 ORMDL3 RGL1 PBX3 METTL3 EXOC2 POU2AF2 FHOD3 HIPK2 MRPL17 BLZF1 CST6 WDR86 PXYLP1 PISD SH3BP1 EGLN3 GNAT3 OAZ2 SNX14 GNAQ IL1RAP NID1 PHF3 OSBPL1A SETBP1 KLHL29 CPSF1 VAPB MSL1 AWAT2 CUEDC1 MREG DIPK2A COPG1 LAMC2 SUFU SYT1 RUFY2 LNX2 SUSD4 FBXW8 C5AR1 SIX5 RTL10 PIMREG THAP1 CDC14C PUM2 HDAC9 EHF SEC16B ACBD3 SLX4IP UBA5 RGS4 PEMT PHACTR4 URI1 MYO1A KCNK17 GTSF1L LRRFIP1 CHRM3 PMEPA1 EIF6 EYA4 HK1 DAAM1 CSNK2A3 VCL PLA2G4D EIF4A2 PAPPA ALX1 KCTD6 OSBPL3 XPA AKR1B10 WASF2 EXOC6B ETV1 CDK5RAP1 PRRC2C IL17REL SH2D5 PPP1R1C PSAT1 PIK3C2A TNFRSF19 PRR36 GLIPR1 SLC25A36 DNASE1L2 ZCCHC2 SH3GLB1 ARMH1 NPBWR1 FBXO39 TMIGD3 B4GALT5 RIIAD1 TJP1 ALX4 GPR3 ALDH8A1 UBE2F ZC3H4 SPAG9 PTGES2 PGAP2 IFIT3 ATAD2B ARHGAP21 SLC11A2 CEP126 TNIK IFT172 RP1L1 TSPAN14 MLLT10 VPS13C HMGCLL1 TMEM45B RIPOR2 OR9Q1 WWC1 TTC8 GLIPR2 NAGLU ZAP70 PKM SLC28A1 CHCHD6 SLC23A2 RUBCN GABRB1 PIK3CG CENPA ACTL7A THSD7B ADRA1D CD44 RNF24 PRIMPOL MAGEF1 MMAB SACS SLC38A11 GDAP2 MAP3K7CL C14orf93 NEUROD6 LATS1 TANC2 KIF3C OSR1 KCNF1 DHH PGF ZC3H12C PXDNL RIBC2 TP63 MT1B DLGAP4 SH3BP4 GAD1 EVL GNA12 NAIF1 NR5A2 WLS CHKA GUCA2A SPON1 EPHA2 KIAA1217 SH2D4A PADI1 TEAD1 RTKN MRPS22 VANGL1 CYP26C1 SLC4A11 GSDMC IL12A BMF SLC43A2 SMAP1 SLC31A2 TRIP12 STARD13 GRHL3 NET1 KAZN CPSF6 POLR3C NUDT14 CBLN1 BMAL2 AGR3 SIRPB2 ATP6V1H RTN4 PPFIBP1 TRIM8 DDX47 ABCC2 PKIA CHAC2 NCBP3 ZC3H13 KCP ISCA2 STMN1 NRXN3 CHST3 EVA1A NPY4R2 E2F7 DDX19A TENM4 EXOC6 IGF2BP2 PROX2 CHD4 LRRC30 ZNF79 MRPS10 LYRM7 UTS2B FA2H ENO4 KCNH2 LY96 DTNA PLEKHF2 EBF3 ZNF831 AGR2 XRN2 FSHB ABHD17A PTPRK KCNAB1 PHACTR3 PCMTD2 SS18 MAST4 C6orf132 SULF2 PCMTD1 CORO6 KIZ TMEM61 EEF1A2 NIPSNAP3B ZNF436 BTN2A1 KLF2 DOCK9 NTPCR MED11 DOCK10 CDC42BPG TOP6BL RAP1GAP2 CBL CORO2B HACD2 EIF4B KLF12 NEURL3 ZNF212 RGS7BP BST1 TBC1D2B GCLC PSMG1 ZNF133 SACK1C PPARGC1B NOPCHAP1 ASAP2 NIBAN2 VWF DLC1 UQCC4 PGM2L1 RB1CC1 PTK6 RBBP5 XCR1 SPACA1 SERPIND1 NOD1 NFIA ZDHHC19 MYEF2 FYN ARHGAP12 GNA14 TANGO6 CEMIP GPATCH1 CTPS1 SP3 FGFR3 ITGBL1 LDHAL6B RERE SNAP47 FAM13B HAPLN3 KCNMA1 CCR7 LRRC58 NRP1 MR1 WNT10A UBR2 FBXO15 BCL11B DUSP1 SUGCT DCLK1 BCAS3 KRT79 CDC42SE2 PREPL SERPINH1 AMZ1 RHOU CTAGE1 NUDT3 ORM2 BOC ARID4B UBE2V2 SPACA3 LUM NT5E CCBE1 ETS1 BFSP1 GPCPD1 ESX1 COA6 FETUB IFFO2 TAFA2 EHD1 CCDC83 RAB4A CHD6 TBX18 SYNPO ITPKB USP7 FGF3 TOB1 TFAM SHLD1 SPATS2L MAP2K3 CLNS1A DGAT2L6 RAB27B ESR2 CACFD1 AJM1 WNT2B INVS CAMK2B MUSK JAG1 EIF2B2 PALD1 BAG3 KRT37 PTPN1 PRDM14 WEE1 DHRS3 SNTB2 ITGAD PARD3 DOCK4 ATPAF2 LIPC PEX7 CEP164 STC1 CRIM1 ZMAT5 ARC PARP11 TESMIN UACA SLC7A6 VWC2 LDHB MME CCDC80 OSTF1 CCDC198 TRIB1 HOMER1 RSPO4 NKPD1 RMC1 CDH8 CNTN5 MYO9B ABTB3 EFR3A MPZL3 NCOR2 TMEM260 ZNF618 TTC7A WDR70 EDEM3 GJB4 CDON KCNS2 ARHGEF12 ROR1 PSEN2 MAP4K5 CYSTM1 CLSTN2 TACR2 DLG5 SDE2 TNFSF8 MRGPRX1 JMJD7 PRSS54 RARG TXNDC17 MTMR2 NMT1 ARPC1A ACOX2 CACNB4 AKIP1 TMEM106C DMBX1 GDPD4 TBC1D13 AK2 PACSIN2 OR52K1 LY6H SKAP2 DNAJC18 TBC1D9 STEAP3 LARP6 CDIN1 GJA1 DRD2 PLEKHG3 PIGV BBX SQOR CDH11 PGPEP1L CCP110 RFC3 DPH5 KIF13B KCTD1 CD46 MYH15 KCNJ6 SLC28A3 CLSTN1 HSPA12A BAZ2A SPSB1 LIMK2 MALSU1 FMN1 SUSD1 APBB3 NPC1L1 UGCG GLIS2 BMP4 TMED3 SMAD3 PODXL NPC1 GADD45G MAPK12 GIMAP8 SLC67A2 RAB27A TUT7 DDX53 SHC4 NEURL1B ERC1 B4GALT6 ZHX3 SLC10A2 MKRN2 FBLIM1 MARCKSL1 ASB2 RNF144B EML6 RRP12 C9orf85 UBE2G1 KEAP1 PIGU ULK1 NAB2 SACK1B NPVF RUNX1 CD82 PTPRO CA12 FGF6 ATF1 TRIM44 GDA TGFBR2 MEGF11 SEMA4D FAM110A GNPDA1 NECTIN4 GIT1 PRLR BBS10 WFIKKN1 CRIP2 NHEJ1 ENTPD8 CNOT12 ADM2 PGAM2 RASA2 DCAF4 SMARCB1 ADGRG1 ARPC5 ACVR2A ZFP36L1 MAT2A CCL26 RAD18 FXYD4 CHADL HHIPL1 SKOR1 CXXC5 CAPZB ARIH1 SERPINA6 NSFL1C RBFOX2 SLC35D4 LMO1 PTPRB CYP3A7-CYP3A51P DOK5 DST CDS1 POU5F1B GCGR MYL9 IL21R CSGALNACT2 CERCAM ARL2BP GARIN6 TAC4 B4GALNT2 CLEC16A KCTD4 TNC ANXA11 IL24 ZBTB38 TMEM43 DPH6 ALKBH3 TRAPPC14 TSEN15 DSTN BICD2 SPTAN1 PLG GSDME AMACR NFX1 PLCE1 CEMIP2 HOXA1 PTGIS PPP2CA RHEB NUBP1 AZIN2 DDX59 BBS12 BSN ADAT2 DACH1 TRMT6 OPCML DIPK1A ILDR2 FILIP1L SRPRB PUS10 OSTN CEP350 SS18L1 POMGNT1 VAV3 APOA1 N4BP1 TRPM7 RRM2 GDF10 ZNF326 NDUFB9 CORO2A ZKSCAN1 FOXO1 CCNDBP1 SHISA9 DNAJC12 CPS1 FBXW2 HSD17B2 TADA1 LAMC1 LUZP1 ST3GAL1 CHRNB1 TUFT1 GADD45A SPATA31D1 ACVR1 DIP2B CAPN11 PALM2AKAP2 VAT1L ITPR2 ANAPC11 CXCR5 ZFAND2A GPD2 DISP1 PELI1 PLA2G5 TBC1D10A PLEKHA6 ANGPTL4 FEM1B DGKZ PEAR1 KANK4 TFEB NOS1 NT5DC3 BCHE SIAH3 WHRN SPCS3 PPP1CB LETM2 IL33R CTBP2 NHLRC1 FBN1 YARS2 MAN2A1 NLRP3 GALNT2 LYST EEPD1 GUCD1 HEATR3 LRIG3 PLAGL1 KCNIP2 IVNS1ABP KLHL42 FOXL1 PPCDC THSD7A IPCEF1 SMAD6 PXN TSSC4 MYO18A SUGP2 SMG1 TGFBR3 XYLT1 HLA-E OXA1L FRMD8 HES1 ZNF438 FAM217B RNF2 CAMSAP1 PODN NEDD4 NELFE HTR1D CREB3L2 LRRC10B CXCL17 CBFA2T2 CCM2 ZG16 SOCS1 SALL1 NDUFB7 ABR MBNL1 BCAR3 MAPK8IP3 MRGBP PTPDC1 TRIM34 DNAJC13 WDFY2 RAPGEF1 ANXA2 RPA1 HASPIN GSDMA PSD3 MYLK TRAPPC3 NRG3 PAQR9 PRAG1 CCDC62 EPG5 UBASH3B ARHGAP35 ZNF462 SCAMP5 LRP5 VPS8 C1orf105 TTYH3 SPC24 AADAC ALDH6A1 MMP24 SERPINA1 MIB1 ALOX5AP THSD4 MSANTD2 AMBRA1 CST5 EDARADD RAP1B PHF19 UMAD1 GNG4 DNAI2 KDM6A TRHDE COG7 LRRC17 SLC7A8 POMT2 ZNHIT6 RASGRF2 PLPP4 IQCJ CD53 KIF2B RNLS LDHD COL16A1 SEMA3A PSME3IP1 ZSCAN31 GJA5 SH2D4B COPZ1 BTBD7 ADORA2B GCNT1 FRMD4A UBE2V1 SLC25A28 PLEKHA5 PTGER2 TTBK2 PREP STPG4 SLC6A5 KDM2A ALAD LRRC8D PIGT EFNA3 TGM6 CABLES1 TBPL2 PNKD SLC25A25 RABGAP1L DUSP4 NT5C1B-RDH14 ZNF341 TIMP3 CD2 C11orf58 SOX12 ARMC3 TOR3A RNF125 IQGAP1 STRIP2 MANEAL CREBBP SLC6A2 GINS2 FCSK ARL2 ARL17A FGD4 ANKRD46 MRPS14 ANKRD33B MTBP PHACTR2 CCNG1 ADGRG7 COL13A1 DSE MED30 SEMA4B NFE2L2 MAP3K13 RAP2B RMI2 NARS2 FBXO41 COG2 ATM HYAL4 ITGA6 RAB36 NOTCH1 HNF4A RBMS3 LARP1B C15orf62 FAM3C SERPINB2 ENTREP1 FAM241A TMEM181 TACC2 XPO6 FOXS1 DNAH8 ACTL9 PCSK5 BPGM PPIL2 MYCBP2 TNRC18 LOX USP43 AMBP NEDD9 YWHAZ BZW2 CH25H SPATA13 TMOD3 COL27A1 TLL2 ALG10 ABCA1 EPAS1 BET1 OBP2B MFSD6 TNRC6B LMNA SERPINB7 GFOD1 PDP2 THPO PMVK SLC25A37 CPNE3 CUL1 RLN3 REEP5 GMEB1 NMRAL1 ALOX15 IL36R KIF13A FNBP1 PLEKHA8 SPRING1 REPS2 GGTLC1 TMEM244 IFIT2 CDAN1 SLC4A3 PLCH1 NPFFR2 ABTB1 ZNF592 BUB1 ALKBH2 MAX RPTN DCC USP42 INPP1 BRF1 BTBD9 ZBTB43 PDCL2 ATXN7L1 SPHK1 PMF1-BGLAP KANSL1 ABL1 ATP5MG EML1 MANSC4 ASXL1 VXN MAPKAP1 FIBCD1 PITPNM3 COA1 NXNL2 PAQR6 CHST15 NDUFAF2 SMPDL3A RBM38 SFN HABP2 GARNL3 TRIM55 ITGA2 BTN3A1 RPL7L1 FMNL2 ABHD4 PTK2B NTM CTXND1 EED CIMIP1 PCGF5 ARHGAP1 LYPD6 SUMF2 HIRA FOXB1 PAPLN TCFL5 RHBDF2 STK17A LATS2 EGR2 IKBKE IGSF9B SUSD6 NTF3 DPH1 ZNF385A ARHGAP25 PIM1 WDR38 ARID5B NINL SSTR4 CDKL1 AKAP13 LOC728392 MTNR1B NUAK1 PPM1B MUCL3 CAMK2D PPIF SWAP70 TSPAN15 MRO SNX19 STK35 RPS6KL1 DAGLB NRCAM RXRA FAM221A SENP8 C9orf72 MEN1 TOR1B SLC2A13 GPR141 SASH1 CUL2 FAM78A ZBTB17 FOXE1 DKK3 ADRA2A DENND2C RALA SPAG17 ATP12A CDH22 TPPP3 LAMA3 TARBP1 TSPAN9 YKT6 SNTG1 HUWE1 PANX1 SSPN RNF208 RPL32 PPP2R2D MAPK6 ATXN1 MTDH TTC38 PSG9 ZSWIM3 ZNF629 DLG2 PLA2G6 LRRC4C CDKN3 DGKD NRDC CDH26 GNG12 CHAT ATP11B MRPL16 YTHDF3 PIP4K2A TNS3 GLT1D1 TOE1 EPHA4 TTC39B ZSWIM6 IL20RB TRIB3 SDHD SOCS5 ACKR3 RXFP1 NHSL3 ATP2C1 CSDE1 SULF1 AGMO DOCK2 ARHGAP29 FHL2 VRTN OSCP1 ONECUT3 PRTFDC1 PALLD TTC16 CAMP LGALS3 GPR17 MTF1 RAB22A MAN1A1 COXFA4 YWHAE VPS53 FBH1 TRIM9 ZSCAN20 PCYT1A ARHGAP22 CITED2 TNS4 CNIH3 STOML1 SOAT1 CTSG IRS2 RNF17 PCDH1 ADGRF3 DIS3L2 SETX PIK3C3 FNDC3B ATF7IP2 RLBP1 KCNQ2 FMN2 RPF1 GBF1 HCK ATRN HNRNPAB FAM50B IRF2BPL SEMA7A ITGB3 PITPNM2 CNOT6 MLXIPL DCBLD2 ACTR3 PAX8 CAMKK2 PTK2 DCTPP1 C14orf132 CDS2 CTIF MED18 POFUT4 POLD4 TET1 KIF27 PRDM11 KIAA1671 NPY4R SLC9A9 PADI2 YPEL5 MCHR1 GPRIN1 STAT6 PLAU TP53INP2 CCAR1 COX10 KAT14 ETAA1 ERP44 SIAH1 MGAT5 FN1 MYO19 UVRAG GTF2H1 TBC1D2 LRRC75A BDKRB2 OR4E1 GREM2 KANK1 AOX1 ASTN2 SMNDC1 ARRB1 HDHD3 MMD TECTB ARRDC2 SLC16A7 CTSB PPP1R21 SCD TLL1 PLBD1 ADGRL4 VSX2 TNFAIP8 ADGRF5 ZBTB7C MACF1 FAM186A PHF2 PIGBOS1 SLC2A12 AQP3 TSC22D2 ANKRD13A NCS1 TCTN2 RAB2A CCDC66 SGSM2 CDH6 B3GNT5 DNAJB13 NEUROG3 TSPAN1 KICS2 SRCAP GSE1 MTCL2 MB21D2 PTPRF PRNP TRPV4 APOA5 MINDY4 MPP2 RTKN2 UCP3 GPR39 CCDC9B TRAF1 LAT RSPH3 SMPD3 PARVA NBAS DAW1 CD9 TRPC4AP EHD2 EHBP1 SYCE1L SLC2A8 FOXO3 AKNA NEK5 PSTPIP2 ZNF574 IPMK ABCB5 TRIM45 IL12RB2 REEP3 LHFPL6 IL1RN MAP6D1 C2CD2L GATAD2A CIMAP1C S100A10 CAAP1 RANGAP1 TMCC3 VWDE DPF3 DCAF15 FBXO32 EPS8L3 EPS15L1 ALDH4A1 DHRS7B IFNGR1 MED9 CDK7 DDAH1 SDCBP2 PRG4 ETV4 CAVIN4 PPP1R12B PHLDB2 GPX1 FGD6 RRAS2 SMG6 KLHL35 CUBN XDH DUSP3 MEGF9 IGDCC4 OR10H2 OCEL1 MCC FAM131C EGR3 PSMB7 ORAI3 MYEOV LSAMP EIF4E CARD10 PLEKHO2 ZNF783 SNX30 CCDC102B AP4E1 DNAJC8 OR2V2 ADGRA2 INPP5D ASAP1 SPEN ZNF365 FAM216B ACSF3 SAMD8 C11orf91 EPB41 CIZ1 ASS1 DNMBP WFDC2 PER1 RASAL2 RPL29 ADTRP MPRIP PTPN12 CPNE5 LGMN EGFR TAX1BP1 LARS1 PRDM8 PRODH HDAC1 PPP1R2 WDR31 HPCAL1 SAMD4A SLC7A1 PSD4 KIF16B CSF1 SERPINB1 TSC22D1 HSD17B12 MAOA TSN RPTOR PRMT2IP PAK2 BAG4 ZRANB1 MECR PHF21B TTI1 VSNL1 EDN2 MAB21L1 PLAUR GOLGA8B NHSL1 ANGPT1 ERN1 CAMKMT BNIP5 GMCL1 SPINT3 CYTH4 RASL12 BMPER CALB2 CPAP ST6GAL1 GSN REP15 EFNA5 ARHGEF4 TSHZ2 CHST9 APLNR SYS1 ATXN10 MISP CNST RAD51AP2 LPAR6 DRC8 MUC2 CCNY DMRTA1 EID2B MT2A EPB41L4B METTL16 CYB5D2 PAK1 ACTL7B HTR1F NMNAT2 KIAA1549L ZFYVE21 CFAP74 KCNB1 MIX23 STING1 PIK3C2B TOX2 TMEM114 PMEL MAPRE1 LAIR2 LMAN1L CEL BARX2 ELOVL1 TMEM117 TMEM14C USP12 ADK ITPRID1 RIMKLB DUOXA1 SELPLG INSIG1 DYNC1LI2 KPRP ARAP1 SCYL2 LHPP ANO6 GHSR CHSY1 OLFML2A CHD7 RPS27 UBE2D2 RNF222 LEMD2 ZNF70 PLPP3 RNF44 TIMM21 DHX35 NECTIN3 DNER VOPP1 TLCD5 ARHGEF28 ARMC9 PRDM1 SERINC2 CUL3 STK24 GLI3 LYZL1 ADPRS AEBP1 ERCC6 FILIP1 SF3B4 FZD7 LBR LPP ITSN1 NTNG1 ID3 CAPN2 TOP1 ARFGEF2 HAPSTR1 TRA2A JKAMP TCEAL4 NOL4L CPOX ATN1 TNFRSF21 RRAD ELANE MACO1 LRMDA FOLR3 SOFU1 YAE1 C11orf86 CFAP95 TNFSF14 TMEM132D FRMD5 TLE3 FAM131A TENT5B PIK3R4 RPL37A PREX1 THADA ATP8B4 VPS41 GNRH2 NEK6 PRPS1L1 METTL13 AGK IQANK1 ADCY1 RASEF PFDN1 NQO1 SLC25A13 STX17 TRAM2 CARS1 AP2S1 KCNS1 ZNF580 BAZ2B PTK7 DBX1 ACKR4 CCSER2 ASH2L CAVIN3 SLC29A3 LYRM1 RDH5 FBXO28 UBE2J2 OR1F1 RAPGEF5 ZBTB26 NT5C2 ATP2B4 NIF3L1 DNAH5 MTURN AZGP1 BZW1 SMYD3 RGS9 EPHB6 RASSF3 UBE2N SMIM3 CTNNBIP1 PTPRS ST6GALNAC5 CST7 LMO2 TXN SIK3 ACTB MMP2 ETV5 GJC2 CBX4 PRCP OLFML2B ECE1 LAMB1 ZFR USP31 TRIM32 P3H4 NUDT1 LMNB1 TLCD2 APH1B CORO1C MORC2 B3GALNT1 OPRK1 SLC44A1 ST3GAL4 RPLP1 TIAM1 YTHDF1 MXRA8 KCNA6 STRA8 SDK1 ACSS2 SNAI2 SIX1 PRSS56 ACTBL2 CEP152 PRLHR CDH2 MAP7 PTBP3 PITPNB CAMK1G MS4A4A TMEM200A RFK ZSWIM9 TMEM200B HOXA4 SLC35F3 TPCN1 SNX7 HSPA9 WDFY1 RORA MRTFB ZFAND6 CIBAR2 CREB1 SORBS1 SYNDIG1 ATF3 KIAA0232 GPR153 CBLL2 MCFD2 WDR74 MMP7 STK39 PAAF1 PDC PCNX1 PPP2R2A GSTK1 TLR4 COMTD1 OTP BMAL1 TPD52 CNN3 PYM1 NSG1 TENT5A SSX2IP BCKDHA SLC4A8 SCIN CECR2 IGFBP3 NIT1 CKB TMTC1 KIF2A RSRC1 ACOT7 SNX10 RPUSD4 SMAD7 LZTS2 KCNG1 YWHAQ CBX8 INSYN2A SRP9 SWI5 DENND4A CST11 ZEB1 HAS3 CDC50B GLI2 CA11 TRPV1 XKR4 ALDH3B1 CKAP2L TET3 NCK1 SH2D6 MPHOSPH6 ACTN1 FLRT2 NUDT13 CATSPERQ ASAP3 KLF5 SLC27A2 RALGPS1 ZFAND5 ANKFY1 SAV1 FAH TIE1 METTL27 IER5 PDE1C STMND1 SLC3A1 AKR1B1 F2RL3 IFI44 NUGGC HK2 GREB1L RGS3 COX4I2 SLCO3A1 COXFA4L2 NAA50 MDK EPB41L1 POU2F3 ANGPT2 CDH20 ACSS1 PANK2 CRYL1 SYNCRIP MAFB SNX13 TARS1 MUTYH ZFAND3 MYLK3 EMP1 KLF13 IMPA2 SLC35F4 SLC22A3 PHLDA2 C6orf141 NAA25 RAI1 PTAFR RNF11 NME5 GPR37L1 PTGES LAYN CCPG1 SPRR2F ASIC4 SIRPD PWWP2B VASH1 IGFL1 SNX27 NOXA1 TPX2 ATG5 LAMA5 RPS6KC1 RNASE4 ZMIZ2 MMP8 HADHB CLMN KCNJ2 TANC1 GABRR3 MLH3 GMPS ECSCR KRT13 MPEG1 ZNRF3 TRIM25 GLRX5 FANCC NRP2 RGPD3 RBM14-RBM4 GSG1 NCOA3 UCK2 RPH3AL DNAJC6 ELOVL6 CYP2A13 DLG1 PBRM1 RAD51B VSIG1 NR3C1 DHX58 SCAMP4 CD276 CLDN1 STAT1 GTF2F2 MEMO1 MYO5A ZNF518A USP47 NOG MDGA1 KCNV1 MYPN COL9A3 RAD23B PRP4K UBTD1 FOXO6 SUPV3L1 TCF12 CFAP263 ANKEF1 ARL4C PMAIP1 FGF14 MYO1G BTBD3 HNRNPA3 RBM47 LIPG EYA3 FGGY SMG7 RIPOR3 DSEL TP53I11 GTF2I SREK1IP1 CHRNB4 AGTPBP1 COL9A1 NTSR1 TCP11 RBP2 PILRA LPAR3 FOXK2 SACK1A TACSTD2 PCDH18 ZNF362 MAPK8 SNX29 HES5 PLXNC1 SACK1D NT5C1A COLGALT2 ARHGAP20 CHN2 RHBDL2 HERC1 FAM20B MYZAP TLR9 ABCB11 COBL PHLDA1 CEP85 TP53RK PHF11 MSL2 CASQ2 GSS CCDC91 PEX11G SH3PXD2A ASB7 PCSK1 MLKL HM13 C20orf173 ABCA13 GPR161 RPL19 SERPINE1 CTNNAL1 HSP90AB1 MED15 PACS1 ADAM8 OXTR CEPT1 RPL5 TJP2 UBE2I PDLIM2 BICC1 TEDC2 OTUD4 PTPRJ KDF1 SETD1B MTAP SPRY2 VTI1A WSCD1 SYT13 TMEM38B CDKN2B ATAD1 MUC21 REV1 LOXL1 DUSP5 CAMK2G HEPHL1 CCDC126 SLC44A2 NUP160 OR2V1 HRK RUMY3 TNN PPRC1 TRIM37 ZDHHC16 TPCN2 LIMS1 NR5A1 DYNC2I2 PDIA5 FBXO47 EMP2 WNT3 PARP8 TGFBR1 DUSP6 C1orf21 RFWD3 RRM1 GRWD1 NFE2L3 TBCE CREBRF MLXIP C4orf51 TMPRSS7 NFIX PDLIM4 VWA3B MATCAP2 MAT2B TMX1 LITAF DRC9 LPCAT3 SRC TRMU PDGFC CMTM1 KLF4 OSBPL6 UBE2O EPSTI1 HSP90AA1 C1orf94 DAB2IP SLIT1 FOSL2 AGPS CSNK2A1 PLK3 CWC27 TENT4B SFSWAP ETV6 ARL4A GPR12 BNIP2 SREBF1 IFNG BARX1 BTG4 MSRB3 SLC5A11 TRIM16 CABLES2 CD70 ITGAE UQCRFS1 KLF9 NGF SLC7A14 SLC2A10 KAT7 SLC12A5 TSSK1B EVI5L OIT3 MRM1 PDE4DIP CENPK SPRY4 CLVS1 NUPR1 LLGL2 SMOX OLR1 TNFRSF11B USP35 ITGB1BP1 MYRFL ATP5MC1 CYB561 IGF2BP3 POGLUT3 FZR1 SIL1 HNRNPLL EPHA6 ST3GAL6 PARS2 ATL3 DCAF5 RAB5B FTO BTAF1 CLN5 PIK3CD HAUS3 SARDH PRKCQ CCDC81 FAM107B GSK3B SPIN1 REG4 ST14 CD99L2 KDM8 MYO1E PEDS1 SHISAL2A N4BP3 ATG14 IPPK ALDH2 CLDN4 CNTN1 SLC2A1 IL1R2 WDR72 LIN7C IGFBP7 LYPLA1 ESRRB CYP4B1 RGMB ZBTB20 TNFSF11 ACSBG1 SLC67A1 RPS6KA2 PTPN3 EGLN1 SLC16A5 EVA1C TMEM217 BLNK C20orf141 DENND1A SVIL BLVRA COL8A1 CD200 RFX8 PSAPL1 COPB1 CKM ATP5PO CTNNA3 PRKRIP1 ERAP1 NOVA1 NTRK2 FASN TUBA8 FBXO5 FRRS1L FYB1 HECTD1 USP6NL LMX1B TM4SF18 TMEM45A C10orf67 SLC9A8 MGLL EFHC2 MTMR3 ERLN SLF2 KIAA0319L ANKRD29 SPACDR SERPINB3 CMTM8 NECTIN1 SH2B3 ALPK2 RAB3D MYLIP KRTDAP LFNG ACSF2 MOCS3 PHYHD1 NXN PPFIBP2 HS3ST2 FH DISP2 NUMBL INHBA HSPG2 PARD6B CRKL VAMP5 MC3R DYRK1A RCAN1 RNF182 MSN SESN1 RPA3 STAMBP MCM4 HMOX2 TSPAN10 OSBPL9 SLC22A23 RCBTB1 CHD9 NRBF2 VTI1B PAM CROCC KIRREL1 FSIP1 NUP214 PEBP4 TFDP2 SORBS2 GCOM1 SLC12A6 NDC1 CARD11 DHX34 CARHSP1 FGD3 FSCN1 SLC41A3 MRC2 HAO1 ZDHHC22 DKK2 ACTL10 C10orf105 PRUNE2 ARK2N ST8SIA2 CYP11A1 NEB COMMD2 ADGRB2 DUS1L EGFL7 ZMIZ1 KCNC2 ARHGEF16 MACROD2 CDK5RAP2 TMEM214 RAB7A ARHGAP17 ERI1 S1PR3 AACS L1TD1 PRKCH SDCCAG8 HYDIN NFATC2 DOK1 SYTL2 NLRC5 OVOL1 CAV2 SLC8A1 WAC MOB3C ARHGEF37 CDH4 ANAPC5 PTPN14 ENSA ADRB1 MYH9 DRC3 MCTP2 NEK2 MSH2 ARID3A LRRC1 TLE1 SSH1 RAD54L MEOX1 SUN2 SIRT7 UCN3 POLDIP3 UFM1 ZNF697 MYOF ARHGEF19 TXN2 ROM1 SZRD1 BEND7 OGDH NAV1 RASA3 INO80C PIGM LRRC8E BCAS1 PLXNA1 CFAP20DC PTPRZ1 PTCHD3 CLOCK DAD1 GRK5 NIBAN1 JPH3 ABHD17B MAP2K1 BCL9 MRPL46 FLNB RAB5IF MEF2C RP2 SH3KBP1 MEX3C ZNF366 MCM5 NMD3 SCHIP1 TRNP1 NGRN ANKRD1 UPB1
Column: supp_gad.306241.117_Supplemental_306241_TableS5.xlsx-H3K4me1_R1_Genes-Gene
Caption: Supplemental Material

Paper: PMC5830930 (part 2 of 5)
